Paper: PMC8206646
Source: Rummagene, which extracts columns of genes from supplementary tables. Genes are given as human symbols even where the study used another organism, and not in the table's order.

Column: Table_5.XLSX-Sheet1-Unnamed_4
Caption: Single embryo at day **5**  Click here for additional data file
Genes (45): WNT10B, DLX5, XRCC6, H2BC3, TWIST2, ENTPD1, PLCZ1, C6, PPP2R2C, FGF19, ST3GAL5, CARM1, IL7, P2RY1, IL26, GABRB1, RASD1, IL10RA, PLCL1, ID2, STING1, AREG, EIF1AY, S100G, SHMT1, GABRA4, GPR50, HPN, SMARCD3, ST8SIA1, IL18R1, MGAT1, CCNA1, CHST3, EFNA4, CCND2, CD226, GPC3, ACAP1, NADK, MAN2C1, ITGB2, PYY, CYP2U1, CYP1B1

Column: Table_4.XLSX-Sheet1-Unnamed_6
Caption: and 10 molecular functions involved in each GO term were provided (Figure 5B and **Supplementary Table 4**)  Click here for additional data file
Genes (106): SYNE3, CYP1B1, PCDHGA10, GEM, CHST9, RASD1, RPGRIP1, MPDU1, PLCZ1, ONECUT2, MYBPC2, CHST3, BPIFC, MISP, CCND2, S100A3, PYY, PCDH8, ALX1, ZNF319, TTC6, WBP1, TWIST2, OTOP2, CTBS, FGF19, CD226, ST3GAL5, GPR75, ADAM8, FLRT2, VAT1L, PPP2R2C, WNT10B, TGFBI, SPO11, SHMT1, OLFM4, IL18R1, H2BC3, ST8SIA1, GABRA4, ZSCAN30, TOPORS, SMARCD3, EFNA4, CLEC11A, HPN, ACAP1, SLC39A10, EPS8L1, PLCL1, MLLT6, GABRB1, NEK10, LASP1, KIAA0319, ART4, SCEL, LAMP5, P2RY1, HS3ST6, TTLL9, BICRA, OLIG3, IL7, MGAT1, CCNA1, EIF1AY, GPC3, ENTPD1, DQX1, GTPBP2, IL26, TRARG1, DRC10, SLFN14, CHD5, IL10RA, CARM1, CEACAM19, PROX1, ID2, MCF2, NADK, MAN2C1, CYP2U1, S100G, ITGB2, C1QTNF6, DMTF1, ZFY, XRCC6, GASK1A, TBCD, DLX5, AREG, GRTP1, ZPBP, GPR50, GPRC5D, NPTX2, IER2, C6, STING1, SLF2

Column: Table_3.XLSX-Sheet1-List_of_differentially_expressed_genes_in_embryos
Caption: GO analysis was performed using DAVID Bioinformatics Resources 6.8. RNA-seq data are presented in **Supplementary Tables 3**  Click here for additional data file
Genes (111): SHMT1, SLC39A10, ONECUT2, CCND2, GTPBP2, PCDHGA10, STING1, GRTP1, MLLT6, AREG, C1QTNF6, HPN, RPGRIP1, ITGB2, DQX1, EPS8L1, FLRT2, SCEL, VMO1, GABRA4, EIF1AY, ACAP1, PYY, CHD5, ART4, GPR75, VAT1L, ST3GAL5, SLF2, TWIST2, CYP2U1, ZFY, PLCL1, TBCD, SMARCD3, GABRB1, EFNA4, MCF2, FGF19, ST8SIA1, C6, GASK1A, OLFM4, GPRC5D, CYP1B1, P2RY1, S100G, RASD1, MGAT1, KIAA0319, DLX5, CHST9, OPCML, PCDH8, NEK10, CTBS, LRATD1, H2BC3, TRARG1, SYNE3, S100A3, GPR50, CCDC85A, WBP1, CD226, CLEC11A, TTLL9, OLIG3, SPO11, MISP, NPTX2, BPIFC, ALX1, MAN2C1, PPP2R2C, ID2, CCNA1, TGFBI, NADK, CARM1, HS3ST6, ENTPD1, TCTN2, LASP1, IL18R1, ZPBP, CHST3, CEACAM19, IER2, OTOP2, ZNF319, WNT10B, MPDU1, TTC6, IL7, BICRA, LAMP5, ADAM8, GEM, ZSCAN30, XRCC6, PROX1, GPC3, IL26, TOPORS, IL10RA, DMTF1, SLFN14, DRC10, MYBPC2, PLCZ1

Column: Table_1.XLSX-Sheet1-Table_S1_Porcine-specific_primer_sequences_used_in_this_study
Caption: Reverse Transcription Kit (Qiagen, 205311). The primers used in this study were listed in **Supplementary Table 1**  Click here for additional data file
Genes (6): CCND2, PPP2R2C, CCNA1, ID2, PLK5, CARM1
